Source: Rummagene, which extracts columns of genes from supplementary tables. Genes are given as human symbols even where the study used another organism, and not in the table's order.

Genes (9): TIMP3, MYH11, TET3, TBP, ROR2, CD34, ESR1, TET1, PTPRC
Column: bqaa143.nxml--Antibodies
Caption: All antibodies and primers used in this manuscript are listed in **Table 2**  List of Antibodies and PrimersCD45CD34CD49bH3K4me3H3K27AcH3Expression primersTET1TET3ESR1TIMP3ROR2MYH11TBP

Paper: PMC7497820
